Gene lists read by software from the paper's tables and supplementary files (Rummagene). Names were converted to human gene symbols, whatever the organism studied; row order is not kept.

Genes (29): CCL2, CCR7, CD163, CD19, CD2, CD3D, CD3E, CD68, CD79A, CD86, CD8A, CD8B, CEACAM8, CSF1R, GZMB, IL10, IRF5, ITGAM, KIR2DL1, KIR2DL3, KIR2DL4, KIR2DS4, KIR3DL1, KIR3DL2, KIR3DL3, MS4A4A, NOS2, PTGS2, VSIG4
Column: 12885_2025_Article_15329.nxml-Table_4-Gene

Genes (28): BCL6, CCR8, CD1C, CTLA4, FOXP3, GATA3, HAVCR2, HLA-DPA1, HLA-DPB1, HLA-DQB1, HLA-DRA, IFNG, IL13, IL17A, IL21, ITGAX, LAG3, NRP1, PDCD1, STAT1, STAT3, STAT4, STAT5A, STAT5B, STAT6, TBX21, TGFB1, TNF
Column: 12885_2025_Article_15329.nxml-Table_4-Gene_1

Genes (86): AGO2, ANLN, ASCC3, ASPM, ATP13A3, BORA, BRCA1, BRIP1, CAND1, CASP8AP2, CBX5, CCNT1, CDV3, CENPF, CENPI, CENPO, CEP152, CKAP2, CLSPN, DEPDC1, DIP2B, DLGAP5, DNAJC10, DNM1L, DSCC1, E2F8, ECT2, ESPL1, GSK3B, HELLS, KIF14, KIF18A, KIF23, KIF4A, KNL1, KPNA1, LMNB1, MASTL, MCM10, MCM8, MIS18BP1, MPHOSPH9, MSH6, NAA25, NAA50, NCAPG, NCAPH, NCBP1, NDC1, NSD2, NUP107, NUP155, POLQ, POP1, PPAT, PSME4, QSER1, R3HDM1, RAD54L, RBL1, RECQL, RFC3, RIF1, SELENOI, SENP1, SGO1, SLC38A1, SLC38A2, SMC2, STAG1, STIL, SYNCRIP, TAF2, TASOR2, TIMELESS, TMPO, TOP2A, TPX2, TTF2, TTK, TTL, UBA6, UBR5, USP37, UTP20, VRK2
Column: 12885_2025_15329_MOESM2_ESM.docx-0-Gene

Genes (86): ANAPC1, ARHGAP11A, ARL5B, ASAP1, ASXL2, ATAD2, ATAD5, ATR, B3GNT5, BLM, BRCA2, BUB1, BUB1B, CCNA2, CDCA2, CENPE, CEP78, CEP97, CHEK1, CIP2A, CKAP2L, CKAP5, DDIAS, DENR, DHX36, DIAPH3, E2F7, ERCC6L, ESCO2, EXO1, FAM111B, FANCB, FANCD2, FANCI, FBXO45, GEN1, GMPS, HASPIN, HAUS6, INCENP, KIF11, KIF15, KIF20B, KIF24, KNTC1, LARP4, MFN1, MKI67, MMS22L, MTBP, NCAPD3, NCAPG2, NEDD1, NEMP1, NUP205, OPA1, PARPBP, PATL1, PIK3R4, PLK4, PRKDC, PRPF40A, PTPN11, RACGAP1, RFWD3, RSRC1, RUMY2, SACS, SASS6, SBNO1, SCAF11, SFTA2, SGO2, SKP2, SUZ12, TBC1D31, TICRR, TMTC3, TOPBP1, WDHD1, WDR43, XPOT, YEATS2, ZNF146, ZNF367, ZWILCH
Column: 12885_2025_15329_MOESM2_ESM.docx-0-Gene_1

Paper: PMC12776962
